Paper: PMC13000196
Source: Rummagene, which extracts columns of genes from supplementary tables. Genes are given as human symbols even where the study used another organism, and not in the table's order.

Column: 41598_2026_39975_MOESM2_ESM.xlsx-DEG_male-Description
Genes (498): AARS1, ABCB7, ABHD15, ACBD5, ADCY9, ADGRF4, ADGRL1, ADGRL4, ADRA2A, AGA, AJUBA, ALDH1A2, AMIGO2, ANAPC5, ANGPTL6, ANKRD12, ANKRD33, ANKRD50, ANO10, ANO9, AP3B1, AQP1, ARHGAP21, ARHGAP28, ARL14EPL, ARMCX2, ARMS2, ARTN, AS3MT, ASB3, ATG5, ATG7, ATOSA, ATP23, BAMBI, BARX2, BCAS2, BCAS3, BMP1, BMP4, BOK, BRWD3, C19orf25, C3orf52, C6orf132, C7orf57, CALHM5, CAPN2, CAPRIN1, CAPZB, CARD19, CARD8, CBLN3, CBY2, CCDC28B, CCDC88C, CCDC91, CCDC92, CCL27, CCNYL1, CD14, CDC23, CDC42EP2, CDK19, CDR2L, CDYL2, CENPI, CEP19, CERS5, CFAP263, CFAP45, CFH, CHKA, CHM, CLCN5, CLEC10A, CLN6, CLTCL1, CNPY3, CNST, COL18A1, COQ4, COX4I2, CPOX, CPSF4, CRELD2, CRIPT, CRPPA, CTR9, CTSK, CUL5, CWF19L2, CXCL13, CYB561D1, CYB561D2, CYP19A1, CYP26B1, DCAF6, DCHS1, DDR1, DDR2, DEF6, DENND2A, DEPDC1B, DFFA, DIMT1, DLK2, DNAAF9, DNAJB2, DNAJB4, DPM3, DQX1, DRAM2, DSCAM, DTX3, DTYMK, DUSP5, DVL2, DYNLT4, EBLN2, EEPD1, EFEMP1, EIF4ENIF1, EMP2, ENC1, EPYC, ERF, ERG, EXO1, EXOSC2, EXOSC7, EXTL2, FAM167A, FAM3B, FAM53B, FAM89A, FBF1, FBXO46, FCGRT, FDX1, FGF2, FGFR2, FKBP1A, FNBP4, FOSL1, FOXJ2, FOXK1, G3BP2, GALNS, GAS1, GASK1A, GCNT2, GFER, GKN1, GMPR, GNPAT, GOLPH3L, GPAM, GPANK1, GPIHBP1, GPN2, GPR155, GPR68, GPRC5A, GPS2, GTF2F1, GTF3A, H2AC6, HAS3, HBEGF, HEATR6, HERC3, HERC6, HEY2, HMCN1, HNRNPK, HOXC6, HSH2D, HSPA1L, IDH3G, IFITM1, IL15RA, IL24, IMMP1L, INTS1, IRAG2, IRAK1BP1, IRF9, ITFG1, ITGA1, ITGB1BP1, ITIH4, ITSN2, KCNK13, KCNMB3, KCTD10, KIAA1328, KIAA1671, KIF3C, KIRREL1, KLB, KLHL21, KRTAP17-1, KTN1, L1TD1, LACC1, LASP1, LAYN, LDLR, LHB, LHX2, LIX1L, LNX2, LOXL2, LPP, LRR1, LSM14A, LTBP4, LTK, LY6G6D, LY86, MACROH2A1, MAMDC2, MAP2K7, MAP3K13, MAP3K8, MAPK12, MBLAC1, MC1R, MCTS2, ME2, MED14, MET, METTL27, MFSD6, MGME1, MGST1, MIMS2, MIS18A, MKRN2, MLST8, MMP28, MMRN1, MPO, MPP2, MRC1, MRPS15, MT1X, MTF1, MTHFS, MTUS1, MUC4, MYCT1, MYEF2, MYG1, NAA40, NCCRP1, NCEH1, NDRG3, NDUFA11, NECTIN2, NETO2, NEURL4, NHSL3, NKIRAS1, NOTCH4, NPNT, NRXN3, NUCKS1, NUDT14, NUDT19, OPA3, OS9, OSBPL3, OSGEPL1, OSM, OSMR, OST4, OTOGL, P2RY14, PAEP, PAQR8, PATJ, PBX3, PCDH17, PCID2, PDE8B, PDRG1, PGM1, PHF8, PICALM, PIERCE2, PIP4K2B, PISD, PITRM1, PJA2, PKIA, PKN3, PKP1, PLAGL1, PLCB2, PLCXD1, PLEKHB1, PLPP1, PLS3, PLSCR1, PLXNB1, PNMA8A, PNPLA6, POLD1, POLR1F, POLR3F, POMGNT2, PON2, PPFIBP2, PPP4R3C, PRPS1, PRR16, PRRT1, PRSS53, PSMD5, PSMG2, PSMG4, PTGES2, PTPN1, PTPRCAP, PTPRQ, RAB12, RAB4B, RASL10B, RASSF4, RBP4, RBX1, RCN3, REV3L, RIC8B, RIMS3, RLF, RMDN1, RNF208, RNMT, RP1, RP9, RPS6KA5, RSPRY1, RXFP1, RXYLT1, SACK1G, SAMHD1, SBF1, SCLT1, SCRN1, SDAD1, SECTM1, SELENOS, SELPLG, SERTAD1, SFXN4, SHPK, SIRT7, SLC12A8, SLC18B1, SLC24A3, SLC25A1, SLC25A23, SLC25A43, SLC25A6, SLC27A1, SLC29A2, SLC2A6, SLC2A8, SLC30A2, SLC35A2, SLC44A1, SLC45A3, SLC49A4, SLC66A3, SLC6A6, SLC7A8, SLC9A3, SLC9A7, SLF1, SMG5, SMIM14, SMIM9, SMOC1, SMPD2, SMPDL3A, SNRNP40, SNTB1, SOWAHD, SPAG9, SPAST, SPATA2L, SPATC1L, SPDYC, SPIN3, SPRY1, SPSB2, SQLE, SRM, SRRD, STK32C, STMP1, SURF1, SYBU, SYNGR3, SYPL2, TACO1, TAS2R5, TBC1D12, TBC1D24, TBCC, TBX5, TCF7, TCFL5, TEAD4, TFPT, TGFB2, TGFBI, TGM3, THADA, THBS3, TIGAR, TIGD7, TIMELESS, TLNRD1, TLR8, TM4SF5, TMED8, TMEM132A, TMEM158, TMEM167B, TMEM184A, TMEM200A, TMEM203, TMEM254, TMEM62, TMPRSS11F, TMPRSS13, TMPRSS6, TMTC2, TNFRSF1B, TNFRSF21, TNNT1, TNPO2, TOMM7, TOR1A, TOR4A, TPST2, TRIM2, TRIOBP, TSLIG3C, TTC39B, TTR, TUBA4A, TXNDC11, TYW5, TZMP1, UBA1, UBE2D3, UBE3B, UNKL, UPRT, UROS, USP28, USP35, USP42, USP48, VSIG10, VTCN1, VWCE, VWF, WDR18, ZBTB39, ZBTB44, ZBTB46, ZBTB7B, ZC3H12C, ZC3HAV1L, ZFP62, ZNF114, ZNF165, ZNF234, ZNF334, ZNF35, ZNF354C, ZNF41, ZNF445, ZNF500, ZNF510, ZNF608, ZNF630, ZNF662, ZNF791, ZNF879, ZNHIT3, ZSCAN18
